Paper: PMC11906349
Source: Rummagene, which extracts columns of genes from supplementary tables. Genes are given as human symbols even where the study used another organism, and not in the table's order.

Column: 41588_2025_2095_MOESM4_ESM.xlsx-Contents-Table_Name
Genes (14): CADM1, CD82, CDK2AP1, CRYBG1, DENND2B, IL24, KLF6, MMP11, RECK, SDCBP, ST13, ST14, ST18, ST7
